Paper: PMC7803506
Source: Rummagene, which extracts columns of genes from supplementary tables. Genes are given as human symbols even where the study used another organism, and not in the table's order.

Column: aging-12-202207-s001.xlsx-All_DEGs-Supplemental_Table_1
Caption: gene (ISG15) were down regulated > 1 log ratio at all three time points (**Supplementary Table 1**)
Genes (461): ABCA13, ABCG1, ABLIM1, ABTB2, ABTB3, ADAMTS5, ADAR, ADGRE5, ADRB2, AEBP1, AGMAT, AGRN, AHR, AJAP1, AKAP12, ALDH1B1, ALPK3, AMFR, AMOTL1, AMPD2, AOC2, AOC3, AOPEP, ARHGAP45, ARHGEF37, ASCL2, ASPRV1, ATG2A, ATP1B1, ATXN7, AZU1, B4GALT5, BCR, BMAL2, BPI, BTBD19, BTG1, BTG2, C10orf105, C16orf54, CALCRL, CASP9, CCDC112, CCDC124, CCND1, CCNDBP1, CCR1, CCR2, CCR9, CD24, CD36, CD38, CDADC1, CDIP1, CDKN2C, CEACAM6, CEBPG, CERCAM, CFH, CHRNA10, CHSY1, CISD2, CLEC4D, CLEC5A, CLIC2, CMAS, CMPK2, CMTM4, CMTR1, CNN2, CNPPD1, COA1, COL6A3, CORIN, COX7A2L, CPA3, CPNE5, CPNE8, CPOX, CREG1, CRTAM, CSGALNACT1, CSRNP1, CTAG2, CTNNAL1, CXCL16, CXCR2, CYP4F12, DAAM2, DAPK1, DCAF10, DCBLD1, DEFA4, DGCR2, DGKK, DGLUCY, DHX58, DLGAP2, DPEP2, DPEP3, DSP, DTX1, DUSP16, ECSIT, EEPD1, EGLN3, EHHADH, EIF3CL, ELMO1, ELOB, EML6, ENPP2, ENPP3, ENTREP3, EPAS1, EPHB1, ERAP2, ERFE, ERN1, EXOC3L1, EXTL3, FAM110C, FAM131B, FAM20B, FAM228B, FAM53C, FANCA, FAT1, FBLN2, FBP1, FBXO30, FDFT1, FEZ1, FGD3, FHIT, FHL2, FIS1, FLNB, FMNL1, FOSL2, FOXO1, FPR2, FSD1L, FUNDC2, FUT4, FXYD6, FZD5, GALM, GALNT1, GALNT6, GAS2L3, GASK1B, GATA2, GBGT1, GCLC, GCNT1, GFUS, GID4, GINS3, GLCE, GNA12, GNG10, GOLGA8Q, GOLM1, GPA33, GPLD1, GPN3, GRAP, GRAPL, H2BC26, H3C3, H4C14, HBD, HCCS, HDC, HELZ2, HERC5, HERC6, HES6, HIF1A, HIVEP1, HIVEP2, HLA-E, HMBS, HPS1, HRH4, HSH2D, HSPA6, IFI6, IFIT1, IFIT2, IFIT3, IFITM3, IFT56, IGF2BP2, IGF2R, IGFBP3, IL33R, IL3RA, IL6R, IQCN, IRF7, IRF9, ISG15, ISG20, ITGAX, ITM2A, ITPK1, KANK1, KANK2, KAT2B, KCND1, KCTD18, KCTD3, KDM5C, KIT, KLC3, KLHDC2, KLHDC7B, KPTN, KRT1, KRT23, LAIR2, LETM2, LGALS12, LGALS3BP, LGALS9, LGALS9C, LGMN, LRRN3, LRWD1, LY6E, MACROD2, MAP1LC3A, MAP3K20, MAST3, MAST4, MCM2, MCOLN1, METTL9, MGST1, MGST3, MINDY1, MMACHC, MMP8, MOB3A, MS4A2, MTHFD1L, MTX2, MX1, MX2, MYO18B, MYO7B, NADK, NDE1, NECTIN3, NEIL2, NEK3, NEMP1, NFXL1, NINJ1, NOS3, NOTCH1, NRCAM, NRG1, NUB1, NUDT1, NUDT19, OAS1, OAS2, OAS3, OASL, OLR1, OR52K2, ORAI2, OTUD5, OXR1, P2RX7, P4HA1, PABPC1L, PACS1, PACSIN2, PADI2, PAQR8, PARP10, PARP12, PBXIP1, PCBP3, PCMT1, PCSK1N, PDCD1LG2, PDGFC, PDLIM1, PGAM4, PHEX, PIK3CD, PITPNA, PLAA, PLBD1, PLCXD1, PLIN4, PLK3, PML, POLR1D, POLR2A, POMGNT2, PPCDC, PPFIBP2, PPM1A, PPP1R12B, PPP2R5B, PRDX1, PRKCB, PROSER2, PSME3, PSMG3, PTK2, QTGAL, RAB11FIP1, RAB12, RAB20, RAB36, RAP2A, RAPH1, RARA, RASSF5, RBFA, RBX1, RCSD1, REC8, RHOU, RIOK3, RMI1, RNASE2, RNASE3, RNF166, RNF187, RNF213, RNF217, RNF31, RNLS, RSAD2, RTCA, RYR1, RYR3, SAMD4B, SCAMP5, SCAP, SCP2, SEC14L1, SEC62, SELPLG, SEPTIN6, SERPINB10, SERPINB6, SERPING1, SETD9, SGMS2, SHARPIN, SHFL, SHISA5, SIAH2, SIGLEC1, SIGLEC10, SKIDA1, SLC22A1, SLC25A24, SLC25A44, SLC2A5, SLC45A3, SLC9A8, SLFN11, SLITRK4, SMAP2, SOCS6, SORL1, SP110, SPAG1, SPATS2L, SPIN4, SPRED1, SPTB, SRD5A1, SREBF1, SSH2, SSPN, SSTR3, ST6GALNAC2, STAT2, STOM, STX11, SVBP, TACC3, TACSTD2, TAGAP, TAP2, TARS1, TCAF1, TFDP1, TFEC, THNSL2, TIPE1, TLE3, TMCC1, TMEM140, TMEM183A, TMEM43, TMTC2, TOR1B, TP53INP2, TRAFD1, TRANK1, TRAPPC14, TREM1, TREML2, TRIM5, TRPM6, TSC22D3, TSPAN17, TSPEAR, TSPO2, TTC13, TTC9, TTLL4, TUBA4A, TUFT1, UBA1, UBAC1, UBE2L6, UBN1, UBXN6, UNC13D, UROS, USP11, USP18, USP19, VIL1, VIPR1, VPS54, WAS, WDFY4, WLS, WNT16, XAF1, YY1AP1, ZBED8, ZBP1, ZBTB32, ZC3H12C, ZC3HAV1, ZCCHC2, ZDHHC18, ZER1, ZHX2, ZNF286A, ZNF341, ZNF552, ZNF621, ZNF667, ZNF814, ZNFX1

Column: aging-12-202207-s001.xlsx-All_DEGs-Unnamed_4
Caption: gene (ISG15) were down regulated > 1 log ratio at all three time points (**Supplementary Table 1**)
Genes (465): ABCA13, ABCA5, ABCC1, ABLIM1, ACAA2, ACER2, ACRBP, ACVR2A, ADAM9, ADAR, ADO, ADRB2, AEBP1, AGFG1, AGMAT, AGRN, AHSP, AJAP1, AKAP12, ALCAM, AMIGO1, ANKFY1, ANKRD10, ANKRD50, ANKRD55, ANKRD6, ANO5, APBB1, AQP3, ARAP2, ARG1, ARL6, ASAP2, ASCL2, ASPH, ASRGL1, ATG9B, ATP1B1, ATP8B4, AURKA, AZU1, B4GALT6, BAG3, BAG4, BCL3, BCR, BMP8B, BNC2, BPI, BPNT2, BTG2, C17orf75, C3, C4orf46, C9orf72, CA8, CALCRL, CASP10, CBR4, CC2D2B, CCDC112, CCDC122, CCDC157, CCDC159, CCDC90B, CCNB1, CCND1, CCR1, CCR4, CCR7, CCSER1, CD27, CD4, CD40LG, CDC16, CDH23, CDIP1, CERCAM, CHMP7, CHPT1, CISD2, CLASP2, CLDND2, CLEC5A, CLIC2, CLN6, CMPK2, CMTR1, CNP, CNR1, CNST, CNTF, CNTNAP3C, COL6A3, COPRS, CORIN, COX7A2L, CPA3, CPNE3, CPNE5, CREG1, CRTAM, CRTC2, CSGALNACT1, CSRNP1, CTAG2, CTNNAL1, CTSG, CTTN, CXCL16, DAPK1, DCAF10, DCBLD1, DCK, DEFA4, DGKA, DGKK, DGLUCY, DHRS11, DIAPH2, DISP1, DLGAP2, DNAJC1, DNAJC24, DNAJC25, DORIP1, DPH6, DTHD1, DTX1, DUSP16, DYNLRB1, EEIG1, EGLN3, EHD3, ELAPOR2, ELOVL6, ENKUR, ENPP2, ENPP3, EPAS1, EPHA1, EPHB2, EPPK1, EPS8, ERAP2, ERFE, ERO1B, ESAM, ESYT1, FAAP24, FAIM, FAM110C, FAM131B, FAM20B, FAT1, FBXL4, FEM1C, FEZ1, FHDC1, FHIT, FLNB, FSD1L, FUT4, FXYD6, FZD5, GASK1B, GATA2, GATAD1, GCLC, GCLM, GCNT4, GCSAML, GFUS, GID4, GIMAP8, GK5, GLRX5, GNA12, GNPTAB, GOPC, GP1BA, GPA33, GRAP, GSAP, GTF2I, H2AC14, HCFC2, HDC, HERC5, HERC6, HES4, HES6, HKDC1, HRH4, HS2ST1, HSDL1, HSH2D, HSP90AB1, IDO1, IFI27, IFI35, IFIT1, IFITM3, IGFBP2, IL33R, IL4I1, IQCB1, ISCA1, ISG15, ISG20, ISL2, ITGB8, ITM2C, ITPRIPL1, JAKMIP2, JCHAIN, KAT2B, KCTD3, KLC3, KLHL7, KRT1, LAIR2, LANCL2, LASP1NB, LDLRAP1, LEF1, LGALS12, LGALS3BP, LGALS9, LGALS9C, LGMN, LIMS2, LINGO2, LMBR1, LMO4, LRRN3, LRWD1, LUC7L2, LY6E, LYPLAL1, MACROD2, MAP3K20, MAP4K5, MAPK9, MARVELD1, MAST4, MBD5, MCM9, MEOX1, METTL15, METTL9, MGST3, MIMS2, MKI67, MMS22L, MMUT, MPO, MSMO1, MTFMT, MTHFD1, MTHFD1L, MTMR9, MX1, MX2, MXI1, MYC, MYLK, MYO18B, MYO6, MZB1, NAF1, NAPB, NAPG, NAT10, NEK3, NEK8, NFIA, NFXL1, NHLRC3, NIPAL3, NMUR1, NOG, NOP56, NOS3, NOSIP, NPM3, NR4A1, NRGN, OAS1, OAS2, OAS3, OASL, OLFM2, ORAI2, OXR1, OXSR1, P2RX5, PAM, PAQR8, PBDC1, PBX3, PCDHGA10, PCDHGB6, PCED1B, PCK2, PCSK1N, PDE4A, PDE9A, PDGFA, PDLIM1, PEAR1, PGM2L1, PHC1, PHEX, PHLDA1, PIAS2, PIK3IP1, PITPNM2, PKD1L3, PLEKHA5, PLK3, PMEPA1, PML, POMC, PPDPF, PPFIBP2, PPIP5K2, PPM1A, PRKCA, PRLR, PRR4, PRSS23, PRUNE1, PTCRA, PTGDR, PTGDR2, PTGER2, PTGR3, PTK2, PTPRS, QPCTL, RAB11FIP2, RAB12, RAB20, RAP2A, RAVER2, RBM44, RCOR3, REC8, RFC3, RFK, RHEX, RIOK3, RMDN1, RNF17, RNF170, RNF213, RNF217, RPS6KC1, RSAD2, RXRB, S100B, SCAPER, SCP2, SEMA7A, SERAC1, SERPINB10, SH3TC2, SHISA5, SHISAL2A, SIAH2, SIGLEC1, SIGLEC10, SIRPG, SLA2, SLC17A5, SLC22A23, SLC25A36, SLC2A13, SLC2A5, SLC35E4, SLC45A3, SLC67A2, SLCO4C1, SLITRK4, SMAD5, SMC1A, SMIM8, SMURF2, SNX3, SOCS5, SP110, SPIN4, SPNS3, SPRED1, SPTB, SRD5A1, SREBF1, SSPN, SSTR3, STAT2, STOM, STON2, SYNJ2, TACC3, TACSTD2, TAF11, TAF13, TAS2R19, TCAF1, TEK, THOC3, TM9SF1, TMEM168, TMEM204, TMEM229B, TMEM268, TMEM40, TNFRSF13B, TOP2A, TP53, TPCN1, TRIB2, TRIM14, TRPC1, TRPC6, TSHZ2, TSPAN18, TTBK2, TTC7B, TXNDC5, UBA1, UBE2D4, UBE2E3, UBE2L6, UBIAD1, UBOX5, URB1, URB2, USP12, USP18, VIPR1, VPS45, WDR35, WNT16, YBX3, ZBTB44, ZC3H12C, ZC3HAV1, ZCCHC2, ZDHHC13, ZDHHC2, ZDHHC23, ZHX1, ZNF25, ZNF280D, ZNF449, ZNF680, ZNF782, ZNF839, ZNFX1, ZNG1E, ZNRF2, ZRANB1, ZSCAN9

Column: aging-12-202207-s001.xlsx-All_DEGs-Unnamed_8
Caption: gene (ISG15) were down regulated > 1 log ratio at all three time points (**Supplementary Table 1**)
Genes (621): AAR2, ABCA13, ABHD14B, ABT1, ABTB3, ACER3, ACSS3, ACTR2, ADAM9, ADAMTS5, ADGRD1, ADPRS, ADRB2, AEBP2, AGFG1, AGRN, AHR, AIDA, AK1, AKAP12, AKR7A2, ALG1, ALG3, AMFR, ANAPC11, ANKRD28, ANO5, ANP32B, ANXA3, APBB1, APCDD1, AQP3, ARG1, ARHGEF28, ARHGEF37, ARL6IP1, ARMCX6, ASB2, ASPH, ASRGL1, ASXL2, ATP13A3, ATP5MC1, ATP5PD, ATP8B4, ATXN7L3B, AZU1, B3GNT5, BAG6, BAK1, BATF3, BCAM, BCLAF3, BFAR, BLVRA, BMPR2, BPI, BST2, BTG2, BZW2, C12orf43, C18orf54, C1orf226, C5orf22, C5orf24, C9orf40, C9orf72, CA2, CALCRL, CAPN5, CAPRIN2, CARM1, CAST, CASTOR2, CCDC51, CCNB1, CCND1, CCNI, CCPG1, CCT3, CD1D, CD226, CD24, CD302, CD38, CD44, CDC16, CDC42EP3, CDH23, CEACAM6, CEACAM8, CEBPZOS, CERCAM, CERT1, CFAP20, CFAP70, CHMP7, CHPT1, CIAPIN1, CISD2, CLEC4D, CLEC5A, CLHC1, CLIC2, CLP1, CMPK2, CMTM4, CMTR1, CNR1, CNTNAP3, COL9A2, CORIN, CPA3, CPEB4, CPNE3, CPT1A, CREG1, CRISP3, CTAG2, CTBS, CTLA4, CTNNAL1, CUL4A, CYB561D2, CYC1, DAPK1, DCAF10, DCUN1D1, DDOST, DDX28, DEFA4, DGKK, DGUOK, DHX58, DLGAP2, DMTN, DNAAF9, DNAJA4, DNAJB14, DNAJB2, DPH2, DPY19L1, DRAP1, DSC2, DSP, DTNBP1, DUSP14, DUSP2, ECHS1, EEF1B2, EEF2KMT, EIF1, EIF1B, EIF4A3, ENDOG, ENPP2, EPPK1, ERAP2, ERFE, ERICH1, ETS1, EVI5, EVPL, EXOC3L1, EXOSC5, F5, FAM110C, FAM111B, FAM114A1, FAM131B, FAM133B, FAM151B, FAM20B, FANCA, FAR1, FAT1, FBP1, FBXL4, FBXO30, FBXO48, FCER1A, FEM1C, FHL2, FLYWCH2, FSD1L, FURIN, FZD5, GABARAPL2, GALE, GALM, GALNT3, GAR1, GASK1B, GATA1, GATA2, GBGT1, GCLC, GCLM, GCSAML, GFUS, GID4, GIMAP6, GINS3, GK5, GLT8D1, GNA12, GNGT2, GPA33, GPR160, GRAP, GRWD1, H1-2, H1-3, H1-4, H2BC10, H3C1, H3C12, H3C8, H4C11, HAGH, HDC, HDGF, HELZ2, HERC4, HERC5, HERC6, HERPUD1, HES4, HGH1, HIC1, HINT2, HIPK1, HIPK3, HKDC1, HLA-G, HMBS, HNRNPA2B1, HNRNPH3, HOOK3, HP, HPS1, HS2ST1, HSD17B10, HSD17B12, HSD17B8, HSH2D, HSPBAP1, ICAM2, IDH3B, IER3, IER5, IFI27, IFI44, IFI44L, IFI6, IFIT1, IFIT2, IFNAR1, IGF2BP2, IKBKE, IKZF5, IL23A, IMPDH2, INTS6, IRF7, ISCA1, ISG15, ISG20, ISOC2, ITGB7, ITGB8, ITM2C, ITSN2, JAKMIP2, JAZF1, JCHAIN, KANK2, KANSL1, KAT2B, KBTBD4, KCTD9, KDM8, KIF22, KLC3, KLHDC7B, KLRC1, KPNA4, KRAS, KRT1, LAIR2, LAMTOR5, LCN2, LDHB, LEPR, LFNG, LGALS3, LGALS3BP, LGALS9, LGALS9C, LIMS2, LIN52, LIN7A, LMBR1, LRATD2, LRRFIP2, LRRN3, LTF, LY6E, LY86, LYPLA1, MACROD2, MAP3K20, MAP4K5, MAPK11, MARCHF6, MBD5, MBNL3, MBTD1, MCAT, MCM3, MCOLN1, ME3, MED11, MEMO1, MEOX1, METTL9, MFHAS1, MICAL2, MIMS2, MINDY2, MKS1, MLLT11, MMP8, MOSPD1, MRPL10, MRPL17, MRPL24, MRPL49, MRPS12, MRPS18A, MRPS18B, MRPS21, MS4A2, MS4A3, MX1, MX2, MXI1, MXRA7, MYO18B, MYO1B, MYO6, MZB1, NABP1, NAPG, NAT9, NDC80, NDUFA2, NDUFB9, NDUFS5, NECAP2, NEDD4L, NEIL2, NEURL1, NFAT5, NFIA, NFXL1, NHLRC2, NME1, NOG, NOP56, NOS1AP, NOSIP, NPM3, NRCAM, NRG1, NRL, NT5M, NUDT2, NUDT4, NUP93, OAS1, OAS2, OAS3, OASL, OLR1, OXSR1, P2RX7, PANK3, PAQR8, PARP10, PARP12, PCBP2, PCSK1N, PDIA4, PDPK1, PDZD8, PEAK1, PEBP1, PER3, PES1, PEX16, PGM2L1, PHB2, PHEX, PIK3IP1, PINK1, PIWIL4, PLAAT4, PLD4, PLEKHA3, PLXNB1, PNPO, POC1B, POLE3, POLR1C, POP4, PPAN, PPM1A, PPP1CB, PPP2R5B, PPP2R5E, PPP3CA, PPP3CB, PPP3R1, PRDM1, PRDM2, PREB, PRLR, PSMB5, PSME2, PSME4, PTCH1, PTGDR, PTGES3, PTPN12, PUF60, QPCTL, QSER1, RAB20, RAB27A, RAN, RAP2A, RAPH1, RBM44, RC3H1, RCOR3, REL, RFC4, RFX3, RIOK3, RNASE3, RNASE6, RNF11, RNF114, RNF217, RNF25, RO60, RPA4, RPE, RPIA, RPL10A, RPL14, RPL18, RPL23A, RPL26, RPL31, RPL32, RPL34, RPL36, RPL36A, RPL37, RPL37A, RPN2, RPP25, RPS13, RPS19, RPS20, RPS23, RPS24, RPS25, RPS27A, RPS28, RPS4X, RPS6, RPS8, RRP7A, RRP9, RSAD2, RUVBL1, RWDD2A, S100B, S1PR3, SAE1, SCN9A, SEC23B, SEC62, SERAC1, SERPINB10, SERPINE2, SESN3, SGMS2, SH3BGRL, SH3GLB2, SHARPIN, SHFL, SHMT2, SIAH2, SIGLEC1, SIGLEC10, SIGLEC16, SLC25A20, SLC25A37, SLC25A40, SLC2A14, SLC2A5, SLC30A4, SLC35A3, SLC35F5, SLC45A3, SLC67A2, SLCO4C1, SLIRP, SLITRK4, SMIM8, SNAPIN, SNRPB, SNTB1, SNU13, SNX3, SPATS2L, SPDYA, SPIN4, SPMIP4, SPRED1, SPTB, SRPRB, SSTR3, ST6GALNAC1, STAT2, STMP1, STOM, STRADA, STRN, SUCNR1, SWSAP1, TAB3, TACSTD2, TBL1XR1, TCN2, TFDP1, TGFBR1, THNSL2, TLCD4, TLR5, TMBIM4, TMED5, TMED7, TMEM101, TMEM165, TMEM170B, TMEM204, TMEM219, TMEM260, TMEM86A, TMTC2, TNFRSF25, TRAP1, TRAPPC2L, TRAPPC6A, TRIB2, TRIM58, TRPS1, TSPEAR, TTBK2, TTL, TWSG1, UBE2B, UBE2D1, UBE2E3, UBE2K, UBE2W, UGCG, UHMK1, UQCC3, URB2, URM1, USP12, USP18, USP39, UXT, VAMP4, VCAN, VMA22, VOPP1, VSIG4, VSTM1, VTI1B, WDFY2, WDR26, WDR74, WHRN, WNT16, XRCC6, YAF2, YBX3, YOD1, ZBP1, ZBTB44, ZC3H12C, ZDHHC2, ZDHHC4, ZEB2, ZER1, ZMAT3, ZNF101, ZNF304, ZNF425, ZNF543, ZNF90, ZNHIT2, ZRANB1

Column: aging-12-202207-s003.xlsx-Sheet1-Supplemental_Table_3
Caption: time in the non-frail group, 80 ribosomal protein genes were upregulated on Day 7 (**Supplementary Table 3**)
Genes (57): RPA2, RPL10, RPL10A, RPL12, RPL13, RPL14, RPL18, RPL19, RPL21, RPL22, RPL22L1, RPL23, RPL23A, RPL24, RPL26, RPL27A, RPL29, RPL30, RPL31, RPL32, RPL34, RPL35, RPL35A, RPL36, RPL36AL, RPL37, RPL37A, RPL38, RPL39, RPL4, RPL5, RPL6, RPL7, RPL7A, RPLP2, RPS10, RPS11, RPS12, RPS13, RPS14, RPS15, RPS19, RPS2, RPS20, RPS21, RPS23, RPS25, RPS26, RPS27A, RPS3, RPS3A, RPS4X, RPS5, RPS6KA5, RPS7, RPS8, RPSA

Column: aging-12-202207-s003.xlsx-Sheet1-Unnamed_4
Caption: time in the non-frail group, 80 ribosomal protein genes were upregulated on Day 7 (**Supplementary Table 3**)
Genes (44): RPL10, RPL11, RPL13A, RPL15, RPL22L1, RPL23, RPL26, RPL27, RPL29, RPL3, RPL31, RPL34, RPL35, RPL37, RPL39, RPL4, RPL5, RPL6, RPL7, RPL7A, RPL9, RPLP0, RPS13, RPS14, RPS15A, RPS17, RPS18, RPS19, RPS20, RPS21, RPS23, RPS24, RPS27, RPS27A, RPS29, RPS3A, RPS4Y1, RPS5, RPS6, RPS7, RPS8, RPS9, RPSA, RPSA2

Column: aging-12-202207-s002.xls-Sheet0-Supplemental_Table_2
Caption: were differentially expressed at 3 versus 7 days following vaccination (386 frail, 265 non-frail, **Supplementary Table 2**)
Genes (258): ABHD17A, ABI3, ADCY9, ADGRG1, ADGRG5, AGAP1, AGRN, ALKBH1, AP1S3, APOBEC3G, APOBEC3H, ARHGEF5, ARK2C, ARMC2, ARMCX4, ARVCF, ASCL2, ATP1A3, B3GALT2, B3GAT1, BABAM2, BAG3, BAIAP2, BET1, BMAL2, BMP8B, BOK, BSCL2, BTN3A1, C10orf105, C11orf21, C13orf46, C1QA, C1QB, C1orf115, C4orf50, CABLES2, CAMLG, CARMIL3, CARNS1, CCDC152, CCNA2, CCND1, CD160, CDHR1, CENPN, CHST13, CLDND2, CLEC17A, CMPK2, CNIH1, CNTNAP3, CNTNAP3C, COL4A4, COL6A2, COLGALT2, COLQ, COMMD3, CORO6, CRYBG2, CTSG, CTSW, CX3CR1, CYCS, CYTH3, DAAM2, DAGLA, DEFA4, DIP2A, DLG5, DRAXIN, DSP, DUSP5, EDARADD, EHHADH, EID1, ELAPOR1, ELAPOR2, ENTREP3, EOMES, EPS8, ERBB2, EVA1C, EVC2, FADS2, FAM110A, FAM110C, FASLG, FCER1A, FCF1, FCGR2C, FCRL2, FCRL6, FCRLA, FSTL3, GDPD3, GFI1, GFOD1, GHRL, GIPR, GLRX2, GNLY, GOLGA8Q, GPR34, GPR35, H2BC13, H2BC14, H3C12, H3C8, H4C11, H4C14, HBG1, HBG2, HEATR9, HEG1, HELZ2, HES6, HKDC1, HNRNPH2, HS3ST1, HSF5, IL12RB1, IL18BP, INTS9, IPO13, ITGAD, ITGAL, ITPRIPL1, JCHAIN, KCNMB1, KIF13B, KIF19, KIR3DL1, LAG3, LGR6, LIMK1, LIMS2, LIPT2, LMLN, LY6E, LYRM7, MATK, MC1R, MLC1, MON1A, MRAS, MSS51, MVB12B, MYO16, MYO1G, MYO7A, NCAM1, NDUFB6, NHERF1, NKG7, NKIRAS1, NMUR1, NPC1, NSMCE2, NTSR1, NUDT4B, NUP93, OAS3, OR52K2, OSBPL5, OTUD1, PACSIN1, PAFAH2, PANX1, PARPBP, PATL2, PCBP3, PCDH9, PCNP, PCSK1N, PDCL3, PDGFRB, PDPK1, PDZD4, PGAM4, PGAM5, PLAAT3, PLEKHF1, POLR2M, PPARGC1B, PRF1, PRR5L, PRSS57, PTGDS, PTGIR, PTPRM, PTTG1, PUS7, PWWP2B, RAB43, RBM7, RETREG1, RHOC, RPH3AL, RPL3L, RPS4Y1, S1PR5, SASH3, SASS6, SCCPDH, SEC14L2, SKA3, SLC35F2, SLPI, SMAD7, SMTN, SNX21, SNX33, SPAG16, SPATA20, SPON2, SPP1, SPTSSA, STARD9, STPG1, STX1A, SYNGR1, SYNM, TBC1D8B, TBX21, TCAF1, TEK, TJP2, TMPRSS13, TNFRSF13B, TNFRSF13C, TPD52, TPST2, TREML4, TRPC6, TRPM6, TSPAN4, TSPEAR, TSPOAP1, TSPYL5, TTC16, TTC38, UNC93B1, UPB1, USP11, UTP3, UTY, WNT10A, WNT16, ZBTB16, ZCCHC10, ZCCHC24, ZNF208, ZNF239, ZNF285, ZNF441, ZNF571, ZNF683

Column: aging-12-202207-s002.xls-Sheet0-Unnamed_4
Caption: were differentially expressed at 3 versus 7 days following vaccination (386 frail, 265 non-frail, **Supplementary Table 2**)
Genes (166): ABHD16A, ACE, ACER2, ADGRG3, ADGRG7, AGER, ALPK3, ANKRD23, ANKRD39, ANKRD6, AOC2, AOC3, AP1S3, ARHGEF5, ASCC1, ASRGL1, ATG2A, ATOH8, BEND4, BEX3, BICDL2, BLK, BNC2, BRMS1L, C1QB, C3, C4orf46, CACNB4, CBX8, CCDC122, CCDC61, CCDC89, CCL3L3, CCNA2, CD19, CHRNE, CHSY1, CLCN4, CLDND2, CLEC17A, COL4A4, COX5A, CTAG2, CTU1, CYP4F3, DHCR24, DHRS11, DIABLO, DLG2, DLGAP2, DTX4, EBF1, ECHDC3, ELAPOR1, EPB41L4A, FAAP24, FAIM, FAM89B, FBLN2, FBN1, FCER2, FCGR1A, FCRL2, FCRLA, FIZ1, FOLR3, GARIN1A, GBP6, GSTM1, GTF2I, H2AC12, H2AC14, H2AC4, H2BC11, H2BC14, H2BC26, H2BC4, H2BC6, H3C10, H3C12, H3C8, H4C14, H4C15, HBM, HCFC1R1, HLA-G, HOXB3, HS3ST1, IDO1, IFI27, IGFBP2, IGFBP4, ITGA10, KCND1, KCNMA1, KPNA2, KPTN, KRT77, MANF, MARCO, MGAM2, MGST2, MOK, MT-ND3, MT-ND6, MYBPH, MYLK4, MYO16, MYO3B, NAIP, NBPF3, NDUFAF2, NMNAT3, NUBPL, OLFM2, OSBPL10, OST4, PDCD1LG2, PGAM4, PHLDA1, PI3, PKIG, PLB1, PLIN4, POU2AF1, PPP1R9A, PRDX1, PTGES, QTGAL, RAD9A, RCN3, RGS5, RHPN1, RILP, RNF207, RUBCNL, SDC2, SERPINE2, SLC22A1, SLC26A8, SLC45A4, SMIM1, SMIM35, SNX22, SOX4, SRGAP2B, ST6GALNAC3, TCAF1, TEK, TGFB3, TKTL1, TMEM176B, TMPRSS9, TNFRSF9, UBE2S, USP9Y, UTP14A, WASHC5, WDR49, WHRN, ZNF483, ZNF57, ZNF662, ZNF667, ZNF669, ZNF860

Column: aging-12-202207-s002.xls-Sheet0-Unnamed_8
Caption: were differentially expressed at 3 versus 7 days following vaccination (386 frail, 265 non-frail, **Supplementary Table 2**)
Genes (645): ABCA13, ABCC3, ABRACL, ABTB2, ACE, ACRBP, ADGRE5, AHSP, AIMP1, AKAP19, ALOX12, ANKMY2, ANKRD13C, ANO6, ANXA1, AP1S2, APOBR, APP, AQP1, AQP10, ARHGAP6, ARHGEF28, ARK2C, ARL17A, ASAP2, ATN1, ATP2B4, ATP5ME, ATP5MJ, ATP5PB, ATXN7L3B, AURKA, B3GALT2, B3GNT9, BABAM2, BAHCC1, BBS12, BCORL1, BDH2, BEND2, BFAR, BLVRA, BMAL2, BMP6, BNIP1, BPI, BTBD19, BZW2, C10orf105, C12orf43, C12orf57, C13orf46, C1orf115, C1orf198, C1orf35, CA1, CA13, CA2, CABLES2, CALD1, CAMP, CAPN3, CATSPER2, CAVIN2, CCDC163, CCDC191, CCDC59, CCR5, CD1C, CD2, CD24, CD48, CD52, CDHR1, CDK8, CDKN1A, CDKN2AIP, CDS2, CEACAM6, CEACAM8, CEBPG, CELSR2, CEP295NL, CETN3, CFAP161, CFAP45, CHCHD1, CHPT1, CHRNA10, CHRNB1, CIAO2A, CISD2, CIT, CLCN2, CLDN5, CLDND2, CLEC1A, CLEC1B, CLEC2L, CLEC6A, CLU, CMTM5, CNTNAP3, CNTNAP3B, CNTNAP3C, COL5A3, COLGALT2, COMMD3, COMMD8, COPS4, COQ5, COX7A2, COX7B, COXFA4, CREG1, CRISP3, CSKMT, CTDSPL, CTIF, CTSG, CTTN, CUL4A, CWC15, CXCL5, DAAM2, DEFA4, DGKK, DHFR2, DIXDC1, DMAC1, DNAAF2, DNM3, DNTTIP2, DUT, DYRK1B, DYRK4, EBNA1BP2, EEF1A1, EEF1B2, EGF, EGFL7, EHD3, EHMT1, EIF3C, ELAPOR1, ELOVL7, ENTREP3, EP400, EPS15L1, ERH, ERN1, ESAM, ESF1, EVC, EVI2A, F13A1, FAM111B, FAM114A1, FAM222B, FAR2, FBXO4, FCER1A, FCGR1A, FHL1, FLT1, FRMD3, FSTL1, FUS, FZD5, GABARAPL2, GABRR2, GALNS, GAS7, GATAD2A, GFI1B, GFUS, GGCT, GIMAP2, GIMAP7, GIN1, GIPR, GNAO1, GNAZ, GNG11, GNGT2, GOLGA8Q, GP1BA, GP5, GP6, GP9, GPR15, GPR75, GRAPL, GSE1, GSTM2, GTF2H3, GUCY1B1, GZMK, H1-0, H1-10, H1-3, H2AC14, H2BC14, H3C15, H4C14, H4C15, H4C2, HAPLN3, HBD, HBG1, HBG2, HBM, HDAC4, HEMGN, HEPACAM2, HEXIM2, HGD, HINT1, HINT2, HIPK2, HKDC1, HLA-DRA, HLA-G, HMGB1, HMGB2, HMGN4, HP, HPCAL4, HSF5, ID3, IFI44, IFI44L, IFI6, IFIT1, IFIT5, IFT70A, IGF1R, IGF2R, IL13RA1, IL23A, ISCA1, ISOC1, ITGA2B, ITGAD, ITGB3, ITGB5, ITGB8, ITM2A, JAM3, JRKL, KANSL1, KIF13B, KIFBP, KIFC3, KIR3DL1, KIR3DL2, KLC1, KMT2D, KRT73, LAT, LCN2, LDHB, LGALS2, LHFPL2, LIG4, LIMS2, LIPT2, LOXL2, LPAR6, LSM5, LTBP1, LTF, LYRM2, LYSET, MAD2L1, MAGEH1, MAP3K7CL, MC1R, MCEE, MCUR1, MED11, MED12L, MED7, MEF2D, MEIS1, METTL23, MFAP3L, MGLL, MLC1, MLLT1, MMD, MMP8, MMRN1, MPIG6B, MPL, MRM3, MRPL14, MRPL15, MRPL17, MRPL24, MRPL3, MRPL32, MRPL47, MRPL54, MRPL57, MRPS14, MRPS21, MRPS33, MS4A14, MSRA, MSS51, MT-CYB, MT-ND1, MT-ND2, MT-ND5, MTURN, MYCT1, MYL9, MYLK, NAP1L3, NDUFA6, NDUFS3, NEXMIF, NFYB, NKAPD1, NKX3-1, NMD3, NME1, NOG, NOP16, NPM3, NRGN, NSA2, NSDHL, NT5M, NUDT12, NUDT4B, NUFIP1, NUP37, OLFM4, OR52K2, OSBPL5, OSTC, OXLD1, P3H4, PAK1IP1, PANX2, PARD3, PARS2, PCBP3, PCSK6, PCYT1B, PDE3A, PDE5A, PDE6B, PEAR1, PF4, PGBD4, PGRMC1, PHB2, PHF5A, PIGC, PIP5K1B, PITPNM2, PIWIL4, PKHD1L1, PLPP6, PLRG1, POLR1E, POLR2K, POLR3GL, PPA1, PPAT, PPIAL4H, PRKAR1B, PRKAR2B, PROS1, PROSER2, PSMA4, PSMC6, PTCH1, PTCRA, PTGES, PTGIR, PTGS1, PTK2, PTK7, R3HDM2, RAB11B, RAB27B, RAB28, RAB43, RADX, RANBP6, RASSF7, RDH14, RECQL, RERE, RETREG1, RFX2, RHNO1, RHOBTB1, RNASE3, RNLS, RORC, RPL10, RPL11, RPL13A, RPL15, RPL22L1, RPL23, RPL26, RPL27, RPL29, RPL3, RPL31, RPL34, RPL35, RPL37, RPL39, RPL4, RPL5, RPL6, RPL7, RPL7A, RPL9, RPLP0, RPS13, RPS14, RPS15A, RPS17, RPS18, RPS19, RPS20, RPS21, RPS23, RPS24, RPS27, RPS27A, RPS29, RPS3A, RPS4Y1, RPS5, RPS6, RPS7, RPS8, RPS9, RPSA, RPSA2, RPUSD4, RSKR, RSL24D1, RSU1, RWDD2A, S100A8, S100Z, SAMD14, SAMD9, SAP130, SCCPDH, SCN1B, SEC14L5, SELENOM, SELENOW, SELP, SEPTIN5, SFR1, SH3BGRL2, SH3TC2, SIVA1, SLC15A4, SLC25A53, SLC2A5, SLC35D4, SLC35E3, SLC4A10, SLC6A4, SMIM11, SMIM20, SMIM30, SMTN, SNRPD2, SNRPG, SNX2, SNX3, SPARC, SPP1, SPX, SSH1, STOM, STON2, STPG1, SUSD1, SYTL4, TACO1, TACSTD2, TAF7, TAGLN2, TBC1D20, TCAF1, TDRP, TEK, TERF2, TFDP2, TFPI, THAP7, THBS1, TIGD1, TIGD2, TIMM8B, TJP2, TKTL1, TMEM101, TMEM107, TMEM14C, TMEM158, TMEM203, TMEM256, TMEM40, TMEM50B, TMX1, TNFRSF25, TNFSF4, TOMM7, TPM4, TPST1, TRAPPC2L, TREML1, TREML4, TRIM9, TRMT10A, TSC22D1, TSPAN33, TSPAN9, TSPOAP1, TSSK6, TTC7B, TUBB1, TUBB6, TXNDC17, TYW2, ULK1, UPB1, UQCRQ, USP18, USP44, UTP3, UTY, UVSSA, VCL, VEPH1, VIL1, VTI1B, VWF, WASF3, WDR89, WHRN, XK, XRCC4, YRDC, YWHAH, ZBED8, ZCCHC10, ZCRB1, ZDBF2, ZFAND2A, ZFAND3, ZFP30, ZFP62, ZFP92, ZKSCAN2, ZMIZ1, ZNF12, ZNF132, ZNF14, ZNF141, ZNF180, ZNF181, ZNF184, ZNF197, ZNF208, ZNF22, ZNF221, ZNF222, ZNF226, ZNF239, ZNF268, ZNF287, ZNF304, ZNF32, ZNF329, ZNF347, ZNF354A, ZNF354C, ZNF367, ZNF416, ZNF420, ZNF432, ZNF439, ZNF440, ZNF441, ZNF442, ZNF468, ZNF471, ZNF480, ZNF485, ZNF501, ZNF510, ZNF527, ZNF543, ZNF547, ZNF550, ZNF551, ZNF555, ZNF558, ZNF561, ZNF563, ZNF570, ZNF584, ZNF594, ZNF596, ZNF605, ZNF624, ZNF627, ZNF658, ZNF665, ZNF699, ZNF721, ZNF737, ZNF75A, ZNF761, ZNF765, ZNF766, ZNF77, ZNF790, ZNF813, ZNF816, ZNF836, ZNF844, ZNF845, ZNF860, ZNF879, ZSCAN12, ZSCAN30, ZSCAN5A

Column: aging-12-202207-s002.xls-Sheet0-Unnamed_12
Caption: were differentially expressed at 3 versus 7 days following vaccination (386 frail, 265 non-frail, **Supplementary Table 2**)
Genes (915): ABCC5, ABHD14B, ABT1, ACE, ACP5, ACP6, ACTL6A, ACYP1, ADGRG3, ADSL, AGO4, AHSP, AIF1, AKR1B1, AKR7A2, ALDH1B1, ALPK3, ANAPC11, ANKRD22, ANKRD39, ANKRD42, ANKRD9, ANTKMT, AOC2, AOC3, AP1S1, AP1S3, AP2S1, APBB1IP, APRT, ARHGAP19, ARHGAP24, ARHGAP26, ARHGEF17, ARHGEF5, ARMCX6, ASB13, ASCL2, ASXL2, ATF3, ATG101, ATG2B, ATP11A, ATP5F1A, ATP5F1B, ATP5F1E, ATP5MC1, ATP5ME, ATP5MF, ATP5MG, ATP5MK, ATP5PB, ATP5PD, ATP5PO, ATP6V1F, ATRAID, ATXN7, AVIL, B3GALT6, BABAM1, BACH2, BAG1, BATF3, BBLN, BCL2A1, BEND4, BEX3, BICDL2, BLVRA, BLVRB, BRWD3, BTF3, BYSL, C12orf57, C1QB, C1QBP, C9orf78, CABP5, CACNA1D, CACNB4, CACYBP, CALD1, CALHM6, CARD8, CCDC13, CCDC51, CCDC85B, CCL3, CCN3, CCNA2, CCNB1, CCNB1IP1, CCT3, CCT4, CCT5, CD63, CDC26, CDC34, CDH2, CDH26, CDIPT, CDK14, CDK19, CDKL5, CDKN2C, CDPF1, CENPE, CENPI, CENPP, CEP295NL, CEP41, CEP43, CEP76, CFAP418, CFAP70, CHCHD1, CHCHD2, CHD2, CHD7, CHEK2, CHI3L2, CHID1, CHSY1, CLC, CLCN4, CLEC11A, CLIC2, CLMN, CNPPD1, CNTNAP3C, COL4A4, COMMD6, COMMD9, COPS9, COPZ1, COX4I1, COX5A, COX5B, COX6A1, COX6B1, COX7A2, COX7C, COX8A, COXFA4, CPEB2, CPSF3, CR1, CR2, CREB5, CREG1, CRYL1, CSTA, CTNNAL1, CTSH, CTTNBP2NL, CTU2, CUTA, CXCL10, CXCR3, CYB5R1, CYC1, CYP4F3, DAAM2, DACH1, DAD1, DAP3, DBNDD1, DCTPP1, DDRGK1, DDT, DDX3Y, DGKG, DLG3, DLGAP2, DNAJA1, DNAJB1, DNAJB5, DNAJC8, DNASE2, DNMBP, DOCK5, DOCK8, DOHH, DOK2, DOLK, DPCD, DPM3, DPY19L2, DRAP1, DTL, DUSP19, DUSP2, DUSP23, DYNLL1, DYSF, EBF1, EBNA1BP2, EBP, ECHDC3, ECHS1, ECSIT, EDF1, EEF1A1, EFCAB12, EFHC1, EIF1AY, EIF2S2, EIF3CL, EIF3D, EIF3E, EIF3I, EIF3K, EIF3L, EIF4A3, EIF4E3, EIF5A, EIF6, ELAPOR1, ELMO1, ELMO3, ELOB, ELOF1, EMC3, EMC8, EPB42, ERICH1, ERV3-1, ETHE1, F5, FAM216A, FAM89B, FANCL, FARSB, FBN1, FBXL20, FCER1A, FCGR1A, FCRL1, FCRL5, FEN1, FIS1, FKBP1B, FKBP8, FKBP9, FNDC3B, FOLR3, FOXO1, FRY, FTL, FUCA1, FUCA2, FUNDC1, FUNDC2, GAB1, GADD45GIP1, GALNT6, GARIN1A, GARS1, GAS6, GBP1, GET3, GFUS, GHITM, GLRX5, GLT8D1, GNL2, GPR135, GPR141, GPX1, GPX4, GSK3B, GSTO1, GTF2B, GTF3A, GUK1, GZMA, H1-3, H1-5, H2AC11, H2AC12, H2AC13, H2AC14, H2AC20, H2AC21, H2AC4, H2AC8, H2AJ, H2BC10, H2BC11, H2BC13, H2BC14, H2BC26, H2BC3, H2BC4, H2BC5, H2BC6, H2BC7, H2BC8, H2BC9, H3C10, H3C11, H3C12, H3C4, H3C7, H3C8, H4C11, H4C2, H4C5, H4C9, HAAO, HAVCR2, HAX1, HBD, HBG1, HBG2, HBM, HBQ1, HCST, HDDC3, HEATR5A, HELZ, HERC3, HES4, HIP1, HIVEP1, HK2, HLA-DPA1, HLA-DPB1, HLA-DQA1, HLA-DQB2, HLA-DRA, HLA-DRB1, HLA-DRB5, HLA-G, HMGCL, HNRNPH3, HOPX, HS3ST3B1, HSD17B10, HSPA8, HSPE1, HYAL3, HYCC2, ICAM4, IDO1, IDS, IFI27, IFI27L2, IFIT1B, IFITM1, IFNAR1, IFNAR2, IFRD2, IFT52, IGBP1, IGF2R, IGFBP2, IGFBP4, IGFBP7, IKZF5, IL1R1, IL23A, ILF2, IMPDH2, INO80D, INPP4A, IQCN, ISCU, ISG15, ITGA10, ITLN1, ITM2C, JOSD2, JTB, JUND, KARS1, KAT6A, KAT6B, KCND1, KCNE1, KDM1B, KDM3A, KIAA1958, KIF15, KIF1B, KLC3, KLF1, KMO, KMT2C, KMT2E, KNL1, KRT1, KRT77, LAMC1, LAMTOR2, LAP3, LATS2, LBH, LCP2, LDHB, LGALS1, LGALS3, LILRA4, LIMS1, LIMS2, LPAR2, LPP, LRP6, LRRC28, LRRFIP1, LRRN1, LSM1, LTAP1, LY86, LYL1, LYVE1, LYZ, MAF1, MAGEF1, MANF, MANSC1, MAP2K5, MAP3K20, MAP4K4, MAPK13, MARCHF2, MBD5, MCAT, MCEE, MCTP2, MDH1, MEA1, MEMO1, METRN, METTL18, MGAM, MGAM2, MGST2, MICOS13, MIF, MMP9, MPZ, MRPL15, MRPL16, MRPL17, MRPL18, MRPL20, MRPL21, MRPL23, MRPL24, MRPL36, MRPL41, MRPL51, MRPL52, MRPL53, MRPL54, MRPL58, MRPS12, MRPS15, MRPS18B, MRPS21, MRPS33, MRPS34, MRPS35, MRPS7, MSR1, MT-ND6, MT2A, MTERF3, MTHFS, MTLN, MTMR10, MYBPH, MYDGF, MYL12A, MYL12B, MYL4, MYL6, MYO5A, MZB1, NABP2, NACA, NANS, NAPEPLD, NAXE, NCOA1, NCOA2, NDC80, NDEL1, NDUFA1, NDUFA12, NDUFA2, NDUFA3, NDUFA8, NDUFAF1, NDUFAF2, NDUFB10, NDUFB2, NDUFB3, NDUFB7, NDUFB9, NDUFC1, NDUFS3, NDUFS5, NDUFS6, NEB, NEDD8, NEIL3, NFAT5, NFE2L3, NFKBIZ, NFYA, NHS, NHSL2, NLGN3, NME1, NME3, NME4, NOP10, NOP16, NPEPPS, NPM1, NQO2, NRL, NRXN1, NRXN3, NSA2, NT5C, NTAN1, NUTF2, NXT1, OAS3, OAZ1, ODC1, OGFOD2, OPN3, OR2W3, OSBPL10, OST4, OTOF, OXSM, P2RY14, PA2G4, PAIP1, PAK2, PARD6B, PARK7, PCNX1, PDCD1LG2, PDCD5, PDK4, PDSS1, PEAK1, PEBP1, PELI2, PEMT, PEX11B, PFDN2, PFDN5, PFDN6, PFKFB3, PHB1, PHB2, PHC1, PHEX, PHF21A, PIGW, PIK3CG, PIK3R6, PINX1, PITHD1, PLAAT4, PLB1, PLCG2, PLEKHA3, PLXNA2, PLXNB1, PNO1, PNP, PNPLA1, PNPO, POLE3, POLR1D, POLR2G, POLR2I, POLR2J, POLR2L, POMGNT2, POP4, POP7, POU2F1, POU5F2, PPFIBP1, PPIA, PPIB, PPP1R12B, PPP1R35, PPTC7, PRDM10, PRDM2, PRDX1, PRDX2, PRDX5, PRKCE, PRKDC, PRMT1, PRPS1, PRRC2C, PRRG4, PSMA5, PSMB1, PSMB3, PSMB4, PSMB6, PSMB8, PSMC3, PSMD4, PSMD8, PSME2, PSMG3, PTP4A1, PTTG1, PUS3, QTGAL, RAB32, RAB34, RAB5IF, RABGAP1L, RACK1, RALGAPA2, RALGAPB, RAN, RAP1GAP, RAPGEF5, RAPGEFL1, RARS1, RASAL2, RC3H1, RCOR1, REL, RGCC, RGS10, RGS5, RHAG, RILP, RNASE2, RNF111, RNF168, RNF181, RNF187, RNF24, RNF38, RNF5, RPA2, RPL10, RPL10A, RPL12, RPL13, RPL14, RPL18, RPL19, RPL21, RPL22, RPL22L1, RPL23, RPL23A, RPL24, RPL26, RPL27A, RPL29, RPL30, RPL31, RPL32, RPL34, RPL35, RPL35A, RPL36, RPL36AL, RPL37, RPL37A, RPL38, RPL39, RPL4, RPL5, RPL6, RPL7, RPL7A, RPLP2, RPS10, RPS11, RPS12, RPS13, RPS14, RPS15, RPS19, RPS2, RPS20, RPS21, RPS23, RPS25, RPS26, RPS27A, RPS3, RPS3A, RPS4X, RPS5, RPS6KA5, RPS7, RPS8, RPSA, RRAGA, RRP9, RSL1D1, RSPH3, RTP4, RUBCNL, RUNX2, RWDD2B, S100A4, S100A6, S100A8, S100A9, S100P, S100Z, SAE1, SAP130, SBDS, SCAND1, SCD5, SCN9A, SDF2L1, SEC13, SEC61B, SELENBP1, SELENOW, SERF2, SERTAD2, SF3B5, SHARPIN, SIGLEC1, SIK3, SIPA1L1, SLC12A6, SLC1A5, SLC22A1, SLC25A38, SLC25A5, SLC26A8, SLC2A1, SLC37A3, SLCO3A1, SLCO4C1, SLIT1, SLPI, SLX4IP, SMAGP, SMG1, SMG7, SMIM20, SMIM24, SMIM26, SMIM35, SNAPIN, SNRNP25, SNRPD2, SNRPE, SNU13, SOCS1, SOD1, SON, SORL1, SPAG7, SPCS2, SPDL1, SPEN, SPRY3, SPSB1, SRPRB, SS18L2, SSNA1, SSR2, SSR4, ST6GALNAC4, STK11, STMN1, STOML2, STRN, STX16, SULT1B1, SUPT4H1, SVBP, SVIL, TAF1, TANC2, TANGO2, TARS1, TAS2R60, TCAF1, TCF3, TCTN2, TEF, TENM1, TENM4, TERF2IP, TESC, TESMIN, TET3, TFB2M, TFR2, TFRC, TG, TGFB3, THAP11, THG1L, TIFAB, TIMM17A, TIMM17B, TIMM8B, TLE4, TMA7, TMCC1, TMCC2, TMCC3, TMED1, TMED9, TMEM106C, TMEM141, TMEM14C, TMEM158, TMEM176B, TMEM208, TMEM219, TMIGD2, TMTC1, TNFRSF9, TNRC6B, TOMM22, TOMM7, TOR1A, TP53BP1, TPI1, TPPP3, TPST2, TPT1, TRAPPC6A, TRIB3, TRIR, TRMT112, TSPO2, TTC1, TTC21A, TUBD1, TXNDC5, UBA52, UBAC1, UBB, UBE2S, UBL5, UBXN6, UFSP1, UMAD1, UNG, UQCC3, UQCR10, UQCR11, UQCRB, UQCRH, UQCRHL, UQCRQ, URM1, UROD, USP9Y, UTP14A, UXT, VAMP5, VAMP8, VCF2, VDAC3, VOPP1, VPS25, VRK1, VSIG4, VSTM1, WDFY2, WDFY3, WDFY4, WDR89, WHRN, WIPF1, WNT10B, XBP1, XPNPEP3, XTBD1, ZC3H13, ZEB2, ZMAT2, ZNF181, ZNF184, ZNF208, ZNF217, ZNF420, ZNF438, ZNF491, ZNF525, ZNF57, ZNF585A, ZNF608, ZNF669, ZNF823, ZNF827, ZNF829, ZNF845, ZNHIT1, ZSWIM7, ZYG11B
